Paper: PMC4741994
Source: Rummagene, which extracts columns of genes from supplementary tables. Genes are given as human symbols even where the study used another organism, and not in the table's order.

Column: oncotarget-06-38210-s003.xlsx-ChIPE2F_28hazardratio-Genes
Caption: (Supplementary Table 1). A cox-hazard ratio analysis further narrowed this list to 28 genes (**Supplementary Table 2**)
Genes (26): ACE2, BMP1, CDHR1, CHIA, CHN2, ELN, ENPEP, HP, IDUA, ITIH4, KLK1, MMP16, MUC4, MYH2, MYOT, NAALAD2, NRP1, PRX, PTGIS, PTPRD, RASGRF1, SCEL, SCIN, SNCA, TACSTD2, TNNC2

Column: oncotarget-06-38210-s004.xlsx-ChIPE2F_21transcription-Genes
Caption: binding sites in a loose prediction and 3 genes in more stringent motif predictions (**Supplementary Table 3**)
Genes (20): CDH2, CFB, COL18A1, COL5A1, COL9A2, CPD, FGFR1, FLT1, FN1, ICAM1, MMP23B, MX1, OAS2, OAS3, PAX6, PLSCR1, PRELP, SP110, TACR3, TGFB2

Column: oncotarget-06-38210-s002.xlsx-81_mousefold-Gene
Caption: survival, resulting in 61 genes with expression that correlated to human distant metastasis survival (**Supplementary Table 1**)
Genes (60): ABLIM1, ACAA1, ACKR3, ADRB2, AEBP1, ALDH1A1, AOX1, BLNK, BMP4, CD163, CITED2, COL18A1, CRABP2, CXCL12, CXCL13, DCN, DUSP6, EMID1, EPHX2, FLT1, FMOD, FN1, GATA2, GBP2, HSD11B1, ICAM1, ICAM2, ID1, IFI44, IFIT1, IFIT3, INHBA, ISG15, JCHAIN, LRIG1, MAPT, MFAP4, MIA, MMP3, MX1, MX2, NDRG2, OAS1, OAS2, OAS3, OASL, PAX6, PLSCR1, PLVAP, PON1, PTGER3, RIPPLY3, RSAD2, S100A8, SFTPB, SFTPC, SLC28A3, SP100, THY1, VEGFD
